Source: Rummagene, which extracts columns of genes from supplementary tables. Genes are given as human symbols even where the study used another organism, and not in the table's order.

Genes (6): BACE1, GCLC, PARG, ABCG2, CHKA, ELOVL3
Column: 1471-2164-14-698.nxml--SK-N-SH
Caption: negative interaction indicated fewer than expected viable cells. There were 11 significant interactions (Table **8**)  Gene-mercurial interactions in human cellsSK-N-SHABCG2BACE1BACE2CHKACHKBELOVL3ELOVL6GCLCPARG

Genes (9): ELOVL6, PARG, BACE2, GCLC, CHKB, CHKA, ABCG2, BACE1, ELOVL3
Column: 1471-2164-14-698.nxml--Gene

Paper: PMC3870996
